Paper: PMC10786037
Source: Rummagene, which extracts columns of genes from supplementary tables. Genes are given as human symbols even where the study used another organism, and not in the table's order.

Column: ja3c09586_si_002.xlsx-raw_data-Unnamed_99
Genes (807): HSPA1B STOML2 TUBA3C ATP5MF-PTCD1 KRT14 EIF4A3 PCBP1 STAP1 RPL38 NOC2L RPS15A ARF3 CDK5 SRP14 PDHA1 PHB1 XPOT CAPZA2 GALK1 MCM3 NSUN2 AP3M1 POLR2H MGST1 UNC45A LARS1 INTS11 TUBGCP2 ATP5F1D PSMA6 SERPINB9 ATP1A2 NUMA1 HAX1 DDX21 POF1B ARMC6 ACP1 RPS13 THRAP3 AP3S1 DSTN HSPA8 PSMD7 DOK3 PIK3R1 MARS1 IPO4 TOMM22 CDIPT CFL1 PDHB HNRNPH1 GPN1 FLNA PSMD2 BLMH SLC25A4 APOD MAP4 CBL EEF2 S100P CYFIP2 SSR1 MAP2K1 LYZ ANXA11 EIF3F AHSG ACTA2 HSPA14 PCBP2 RAC2 S100A8 CLN6 COIL DLD SFPQ H4C1 CUL1 TUBA1C PCMT1 RPS11 PNP ALDH18A1 UBA3 LDAH RPL3 DDX39B GOT2 ERAP2 PAFAH1B3 PLEC SMC3 SLC39A9 GFPT1 ARL1 RIC8A RPSA DDX19A FERMT3 TBL3 RAB1A CMPK1 DHX15 CDK6 ASNS NUBP2 PABPC1 UQCRC2 PAICS KRT74 DLST RPS2 KRT83 PYGL RBM14 YTHDF2 ITPA YWHAQ SND1 NONO COTL1 MCCC2 PSMD5 RPS7 VPS29 CAPZB MICALL1 RPS28 ARF6 SNRNP200 PRDX6 RPL7 FLG MTHFD1 RBM28 PTBP3 GRWD1 PSMD4 SERPINH1 ATP5F1B CD2AP KRT85 CSNK2A1 PDHX AKR1B1 CCT8 SLC16A3 RAB21 NLRP2 HNRNPA2B1 ERH ARHGAP1 PURB RPS12 PELO ACTN2 VDAC3 PIK3CD DCK GCLM LDHA NUCLEOLIN LOC102724023 JUP HDHD5 QTRT2 SLC25A13 RPL27A RACK1 FTSJ3 CHCHD3 NUP93 CYRIB PYGB DNAJA3 ENO1 RPL35A BUB1B NAT1 STK4 COQ5 SLC3A2 HSPA2 BNIP2 PSMG3 YARS1 EIF3G PYCR1 PGD ARCN1 CORO1A PSMA5 PSMC5 DCD UPF1 ATG4B PRKCI HSP90AA1 H1-5 PRDX3 TPR CAD RPL18 KRT1 DIS3 PRDX2 GSDMA GIGYF2 GART LYPLA2 HADHB AIMP1 SNRPN COPG2 QARS1 EPRS1 UBE2D3 ASMTL GATD1 RPL10A IPO5 VCP SUCLA2 HSDL1 RO60 ATP6V1H ATAD3A MRPS17 RFC3 KRT31 SERPINB5 FABP5 RPS16 KPRP HPDL SLC38A5 UCK2 FCRLA HOOK3 RFTN1 SERPINB7 MYH7 ASPRV1 RPL13A CTPS1 IQGAP1 ZC3HAV1 KRT5 PKN1 EIF3I RPL29 TPI1 BTBD9 CCT4 NPM3 HNRNPU COPG1 MVK S100A7 PGK1 PSMD6 KRTAP11-1 PSMA2 ETFA PRPS1 ARPC4-TTLL3 SEMA3C PSMD14 TGM5 RPS6KA1 PHF8 HSPA5 RPN1 PDCD6IP FAR1 PRPSAP2 NDUFV1 SLC25A12 MAP2K2 SLC25A6 PPIA EIF4A2 KRT80 PTGES3L-AARSD1 KRT4 HNRNPC MAIP1 RPL18A LYPLAL1 PHGDH TRAPPC1 SMC2 VDAC2 CTSD GPD1L NIP7 DSP KRT28 VPS51 TKT HSPD1 IMMT YWHAZ GFM2 LMNB1 MCM7 TUBB4B ACAT1 EEF1G TUBB8 PDLIM5 RPP30 LCK EIF3H SLC25A10 CNDP2 GMDS DOCK6 ERAP1 PRKDC CNOT1 EIF2B5 IGF2BP3 TRIP13 LPXN TNNT2 A2ML1 DNAJC11 SH3KBP1 USP11 HSPB1 HNRNPA1 NUBP1 CANX CPD EDC4 AZGP1 PAPOLA KRT2 RUVBL2 NSF TIMM50 AKT2 HK2 CLTC RPL22 HNRNPM EIF2B3 NUP160 MCM2 NELFB RPL23 CUL4A VIM PKP1 SLC1A5 MYH10 ALB DYNC1H1 PTRH2 TUFM HDAC1 SLC27A4 LONP1 MCM6 EEF1A1 POLD2 ACAA1 XPO1 ACTB CBR1 DPM1 ARF4 NFKB2 PTK2B ALDH1B1 SLC16A1 CDC27 DDX1 CSE1L TUBA4A SERPINB1 INPP5D PSMC6 STXBP2 TAMM41 IDH3A MAPRE2 BDH1 KCTD10 NCAPG PPP1CC ARPC2 STXBP3 ANXA7 SUCLG1 ORC5 DSC3 GSTP1 ATP1A1 HYOU1 ABCF2 KPNB1 PRKACB TYMP HNRNPF SMC1A HSP90B1 RPS14 IDH2 HNRNPA0 TUBB MT-CO2 PSMC2 LDHB ELAVL1 C1QBP RPS23 OXSR1 HNRNPAB SRPRA CCT6A FASTKD4 NAMPT HNRNPK DNAJB11 TGM2 MYH14 NECAP2 GPI TCP1 PFKM S100A9 DECR1 ASAP1 SBSN JAKMIP1 SEPTIN9 PALD1 PDIA3 TAP2 PSMC4 UBB H1-4 DYNLRB1 PPP6C CAND1 EWSR1 NUP205 RPS8 PSMD1 HM13 PSMD3 KRT78 SDC4 NUDT1 KRT9 DDX39A MYH15 MDH1 SRP9 RHEB HNRNPD AIFM1 BAG2 KRT3 COPA NHLRC2 HAS1 DLAT AP4S1 UBLCP1 PLCG2 UGGT1 FASN TRAPPC4 KRT34 NCCRP1 HK1 RPL27 SEC24C DSG1 FARSA PSMA3 COPB1 IDI1 RFC4 EIF3E ASB6 ETF1 EIF5A2 TUBB4A DRG1 ARG1 PIK3AP1 FASTKD2 CAT EIF3CL TOR1AIP1 SSR4 FLNC MYH9 TUBA1B ARAP1 HRNR ASS1 RHOT2 SRPRB RDX UBE3A CLPB STAT1 ARF5 SLC16A7 GSR FDXR TRAP1 CSK SH2B2 CCND3 TXNDC9 TK1 EIF3M THUMPD1 DDX3Y SNRPF CDSN ATP6V1C1 MYO6 AASDHPPT CPNE1 NPM1 RPL30 GMFG EIF4A1 AP1G1 ACSF3 ZNG1A DDX5 PFN1 HADHA CAPZA1 ACOT7 RARS1 NCF4 MDC1 G6PD CLN3 RPL9 PPM1F KRT10 EIF4E2 NAE1 ANXA6 MDH2 AIMP2 TRMT10C DNMBP RPLP0 PARP1 MYO5C RPS6 CYB5R3 EEF1B2 DNAJA1 SORBS2 LRRC40 ACTR2 KRT33B TARDBP HEATR1 PRKAR2A SAR1B KRT77 BABAM1 NSUN5 ACLY MYO18A KRT16 ACTN1 RAN LRPPRC UBAP2L LDB3 PCNA MTHFD1L PIEZO2 EIF4E DHFR SHKBP1 PIK3C2A AP1M1 SLC25A11 RTRAF PELP1 SPCS3 TECR ANXA1 SEC61A1 TSFM PTPMT1 KRT6A SERBP1 AP1S2 UQCRC1 OSBPL8 TXN ATP5F1A BCCIP KRT36 IARS1 RPS5 GAPDH MCCC1 PSMC1 SLC2A1 SNRPB2 EVL SQSTM1 HLA-A POLR2E PYCR2 YWHAG NDRG3 DHX9 HIP1R ANXA2 RPS24 SCFD1 SMPD4 LMNA SERPINB4 KPNA2 SAE1 CD48 BLNK FH SLC1A4 L2HGDH CDK1 ATP5PB TOMM40 MAD2L1 RPL4 TMEM126A NDUFS1 CALR APOBEC3C NDUFS3 TWF2 POLR2B PNKD JCHAIN UBE2L6 DARS1 DAPP1 ACADVL TNPO1 BUB3 ALDOA TM9SF3 TFRC H2BC12 HSD17B7 SFXN1 SDR9C7 SLC25A5 NCAPH MYBPC3 SERPINB3 PSMB2 PTPN7 ATL3 RUVBL1 SPRR2E TUBB2B EEF1A2 DNM1L GCN1 BTK NCLN TMEM33 DSC1 TBP TKFC BIRC6 RTKN2 RANGAP1 HSD17B12 SRM SLC25A19 XRCC5 IDH3B NTPCR VPS13C SLC7A5 RRP1 HSD17B10 CCT2 ABCB7 ESYT1 MAT2A RPL11 PRKACA PPP2R1A DDX6 PSMC3 EIF3B GMPS MPDU1 IPO9 RANBP2 TRNT1 PSMA1 SH3BP1 RPL12 RPS3 TUBG1 TYMS SYK HACL2 ACO2 FKBP8 YBX1 SF3B1 UBE2J1 PFKP ATP2A2 SLC25A3 TJP1 PKM PDIA6 CACYBP CCT3 ABHD14B FUS CS SERPINB12 CNP KRT17 UQCRFS1 RPL22L1 SCAMP3 HSP90AB1 COX7C KRT35 HLA-B SF3A2 RPS10-NUDT3 ILKAP PSMB6 CPSF3 CHORDC1 GLS HCK RPS20 CCT5 RPS4X PAK2 STT3A C3orf38 KRT6B DNAJC10 PRDX1 RRBP1 LGALS7 NAA10 PHB2 VDAC1 FLG2 HPRT1 IGF2BP1 FARSB DNAJA2 MCM4 KRT6C KARS1 EIF2B1 VPS4B MTHFD2 KEAP1 EIF3A AFG3L2 ATP5F1C KRT82 TIMM44 MCM5 KRT13 HSPA9 PIP ALG1 ADRM1 LCN1 ATXN10 PUS1 UAP1L1 PCID2 FOXRED1 AHSA1 ATP2A3 SUCLG2 PRPS2 NPEPPS PSMA4

Column: ja3c09586_si_002.xlsx-raw_data-Unnamed_100
Genes (774): PRKACA SLC2A1 S100A9 PRDX6 TRAP1 STXBP3 MYH10 BTK ARHGAP1 TOMM40 G6PD NIP7 PGK1 TGM5 COX7C NSUN2 A2ML1 LCK ACLY ATL3 PPM1F UBLCP1 TMEM33 TUBA4A SBSN PTBP3 TMEM126A PSMC1 CPD CDK5 MYH14 PALD1 CUL1 QARS1 CS PSMD7 S100P NUCLEOLIN UNC45A PSMC6 TM9SF3 FLG2 COPG1 DDX5 IDH3B KRT82 ATP5F1D SDC4 TIMM44 HSPB1 CTSD PSMB2 LGALS7 PRDX3 HDHD5 OSBPL8 HLA-A PSMD4 EEF1G COPB1 FLG HAX1 FARSA ACO2 EPRS1 CYRIB UBE2D3 KRT83 SEMA3C FDXR PPP2R1A EIF3F STT3A UQCRC1 DLST MCCC2 CCT6A EIF2B3 ORC5 RPN1 NAA10 DECR1 NCLN ARF4 PIK3AP1 TUBB4A CNOT1 PSMD2 HADHA DNAJA3 MDH2 RFTN1 CNP DDX39B EDC4 SPCS3 AP1M1 SSR1 TUBB8 RPL30 DDX3Y TYMP TXN PKM ENO1 PRPS2 PKP1 ARMC6 TKFC ALB DYNC1H1 HNRNPD CLTC SNRNP200 ARPC2 AIMP2 STAP1 MYO6 PDIA6 CCT8 HK2 LMNB1 LMNA COPG2 YWHAZ MYH9 RAN BLMH JAKMIP1 RPS23 DDX1 THUMPD1 TK1 ARG1 VIM MYH15 ARF6 ATP6V1H ALDOA CD2AP RAC2 PRPS1 PYCR1 RPL11 PCID2 IGF2BP3 PHF8 DYNLRB1 HDAC1 TGM2 DDX21 SERBP1 SLC27A4 ATXN10 ASPRV1 RHEB ABCB7 ATP5F1C DDX39A TECR ARF5 PRKACB FUS C3orf38 PRDX1 EIF3H IDH3A DAPP1 ATG4B CYFIP2 ARAP1 PDLIM5 THRAP3 NCF4 EIF2B5 PFKM NDRG3 LRRC40 SLC25A4 GIGYF2 MCM2 LRPPRC ACAT1 CCT3 RPS28 GATD1 STK4 KPNA2 RPL12 ATAD3A AASDHPPT BIRC6 PAK2 IPO9 CTPS1 LDB3 CYB5R3 YWHAG SLC16A1 NAE1 PIK3R1 XPOT NAT1 SLC1A5 SERPINB9 CALR ACAA1 RPS20 TUFM TRIP13 RRP1 KRT74 DHFR NSF ALG1 TOR1AIP1 YTHDF2 TUBB4B EWSR1 MTHFD2 GLS KRT6A CPNE1 GART CAPZA2 TPI1 NUP160 PDHB NUP93 SQSTM1 PRDX2 SLC39A9 ACTR2 KRT6C RPP30 SLC25A6 RPS16 PDCD6IP ATP5F1B LDHB ACOT7 POLR2B SERPINB3 RPL4 MCCC1 COIL PLEC AHSG HEATR1 SUCLA2 MAP4 PSMA5 SYK ATP1A1 NTPCR NHLRC2 ERH AP1G1 MAP2K2 HSD17B10 ABHD14B SORBS2 BAG2 RFC4 YWHAQ CCT4 PPIA HSPA2 TFRC PSMA2 H4C1 HOOK3 PIEZO2 NELFB STOML2 HNRNPK KRT31 AFG3L2 PURB KRT6B AHSA1 DRG1 HSDL1 SLC16A7 CMPK1 PIP HNRNPA0 DOK3 INTS11 KRT1 RBM28 FTSJ3 SRM PKN1 UGGT1 TARDBP PSMC3 NDUFS3 AIMP1 ASS1 RPL13A RPL9 KPNB1 CD48 RPS14 SLC25A3 ETF1 KRT3 PIK3CD RHOT2 NDUFV1 AKR1B1 MYO5C PELP1 BCCIP FERMT3 DNMBP GRWD1 HSPA9 PCBP1 CDIPT TPR PSMC4 SH2B2 SMPD4 HYOU1 NSUN5 CHCHD3 EEF2 PTPMT1 SRPRA MCM4 PABPC1 PSMA4 PELO TRAPPC1 SERPINB12 DLAT RPL27 PYGB HNRNPA1 TKT PSMB6 GFM2 KRT14 GPN1 FARSB XRCC5 KRT10 SERPINB5 BABAM1 DPM1 QTRT2 FASN GFPT1 RPS13 SSR4 AP3M1 NPM3 SLC25A13 PSMA6 RUVBL2 HSP90AB1 TRMT10C SRP14 AZGP1 DSG1 ARL1 CCT2 ERAP1 DNAJB11 SLC25A19 KRT80 SERPINB7 ATP1A2 ASMTL IDH2 RIC8A PSMC5 UBE2L6 HADHB GPI IPO5 TSFM GMPS SERPINH1 ERAP2 HSP90B1 TWF2 RPS5 MICALL1 GSR YARS1 EIF3A ANXA2 BLNK RAB21 EIF4E2 PTRH2 MCM5 SEC61A1 ELAVL1 RRBP1 CDC27 HSP90AA1 MCM7 HPRT1 SLC38A5 RAB1A PUS1 RPL22L1 TRNT1 TUBA1B RPS12 PCMT1 CDK1 EIF4E CFL1 GOT2 TYMS DLD HSD17B12 KRT78 DNAJA1 OXSR1 SF3A2 TUBGCP2 PTPN7 RPL10A S100A8 ALDH18A1 AIFM1 HNRNPC POLR2H ATP5PB RBM14 KRT77 CCT5 UBA3 SRP9 BTBD9 SLC1A4 GMFG NUBP2 TOMM22 CDSN RTRAF SHKBP1 RPLP0 STXBP2 PIK3C2A CORO1A SUCLG1 IGF2BP1 ACP1 RPS6 GCN1 TXNDC9 BUB3 MT-CO2 EEF1B2 DSC1 IPO4 RO60 PSMC2 XPO1 HNRNPAB DCK SF3B1 RTKN2 UPF1 EIF2B1 SEPTIN9 PSMA1 ANXA7 FASTKD2 FABP5 ATP5F1A MCM6 PHB2 HNRNPU BUB1B PSMD5 PHGDH HM13 MAT2A UBAP2L MCM3 JUP RPL3 GCLM CPSF3 RPL18A MYH7 SCAMP3 ACTN2 GSDMA EIF4A3 EIF3G GAPDH KRT85 KRT35 NUP205 RFC3 CHORDC1 SRPRB TUBA1C IDI1 ANXA6 HSD17B7 PAICS ETFA DNAJC10 MDH1 HSPA5 DSP HNRNPA2B1 EEF1A2 KRT28 SMC1A PDIA3 CUL4A TJP1 BDH1 APOBEC3C KEAP1 KRT34 TNPO1 NUDT1 PLCG2 CSE1L NAMPT SCFD1 MAD2L1 TCP1 ANXA11 MYO18A DNAJA2 HNRNPM ITPA CCND3 MAPRE2 TNNT2 ASAP1 ESYT1 RPS6KA1 AKT2 KRT5 RPL38 DOCK6 TIMM50 SERPINB1 PFKP HSPD1 RANBP2 VPS4B PGD KRT17 ASNS MAP2K1 PYCR2 EIF3E USP11 C1QBP ANXA1 H1-4 VDAC1 RPL35A KRT4 UQCRFS1 LYPLAL1 IMMT CLPB NOC2L RPL29 HNRNPF VDAC2 PRKDC PCBP2 AP1S2 RPSA CDK6 IARS1 PARP1 KARS1 TBL3 HNRNPH1 RPS8 ILKAP UQCRC2 PSMA3 NUMA1 NDUFS1 DCD NUBP1 COQ5 POF1B H1-5 PAFAH1B3 ABCF2 FOXRED1 FCRLA SLC3A2 EIF4A1 PSMG3 COPA KRT9 SLC25A10 PRKCI LONP1 ZC3HAV1 DSC3 PDHA1 JCHAIN RPS11 PSMD1 SLC25A12 GSTP1 FH KRT13 LDAH VPS13C RPS24 GALK1 ACADVL DNAJC11 CBL TRAPPC4 SH3BP1 PHB1 PSMD3 SLC16A3 ACSF3 LYPLA2 MVK LPXN CAT RPL27A STAT1 NFKB2 PSMD14 KRT16 APOD CAPZA1 MTHFD1L NPEPPS ARCN1 KPRP DIS3 DDX6 S100A7 PNKD CSK RPS7 PSMD6 KRT2 DNM1L HRNR SNRPF RPL7 KCTD10 HPDL PAPOLA SAE1 ASB6 TUBB PPP6C NCAPG RARS1 LYZ MAIP1 SLC25A11 MYBPC3 RPL18 PYGL SUCLG2 UBE3A NONO EIF3I PNP MDC1 LARS1 MGST1 PFN1 KRT36 PTK2B MARS1 FAR1 KRTAP11-1 FLNC PCNA DHX9 HIP1R HK1 ATP2A3 SFPQ UAP1L1 SND1 RPL23 GMDS RPS2 EIF4A2 MTHFD1 SNRPB2 UBE2J1 SLC7A5 SEC24C FASTKD4 CBR1 RACK1 VCP RANGAP1 RUVBL1 NCAPH VPS29 SMC2 CACYBP NLRP2 FLNA CANX CAND1 DDX19A EIF3B AP3S1 HAS1 ATP6V1C1 SFXN1 CAD ALDH1B1 VDAC3 NECAP2 RPS3 POLR2E SERPINB4 EVL CAPZB AP4S1 TBP SH3KBP1 EIF3M SDR9C7 COTL1 HSPA14 TUBB2B HACL2 SLC25A5 IQGAP1 RPS4X NPM1 NCCRP1 L2HGDH RPS15A VPS51 HSPA8 SMC3 KRT33B ATP2A2 DARS1 POLD2 ADRM1 PRPSAP2 MPDU1 TAMM41 UCK2 FKBP8 GPD1L YBX1 DSTN LDHA HLA-B PDHX DHX15 INPP5D CNDP2

Column: ja3c09586_si_002.xlsx-significant_different_in_restin-Unnamed_21
Genes (34): ASS1 COIL VIM PIK3R1 PSMC6 PSMA1 KCTD10 ARPC4-TTLL3 BLNK ABCF2 PRDX3 SHKBP1 RPS12 MICALL1 SH3BP1 CAPZB TOR1AIP1 BTK HRNR USP11 SQSTM1 LCN1 LYZ RTKN2 INPP5D PIK3AP1 RAB21 NCAPG PSMD1 ARMC6 LGALS7 OSBPL8 PIP SH3KBP1

Column: ja3c09586_si_002.xlsx-significant_different_in_restin-Unnamed_22
Genes (32): ABCF2 SHKBP1 RTKN2 BTK ASS1 SH3BP1 KCTD10 MICALL1 PRDX3 BLNK PIK3R1 LGALS7 HRNR PSMD1 TOR1AIP1 RAB21 SH3KBP1 PSMC6 USP11 LYZ PIP PIK3AP1 INPP5D SQSTM1 PSMA1 NCAPG VIM OSBPL8 CAPZB COIL RPS12 ARMC6

Column: ja3c09586_si_002.xlsx-significant_different_in_stim-Unnamed_18
Genes (15): MICALL1 SHKBP1 SLC1A4 ATP5PB BLNK NPM1 KCTD10 MTHFD2 INPP5D PIK3R1 PSMA1 ARPC4-TTLL3 CMPK1 SH3KBP1 HSP90B1

Column: ja3c09586_si_002.xlsx-significant_different_in_stim-Unnamed_19
Genes (14): SHKBP1 PIK3R1 HSP90B1 INPP5D KCTD10 PSMA1 ATP5PB MTHFD2 SH3KBP1 MICALL1 SLC1A4 CMPK1 NPM1 BLNK
